Gene lists read by software from the paper's tables and supplementary files (Rummagene). Names were converted to human gene symbols, whatever the organism studied; row order is not kept.

Genes (6): C1GALT1 CALU CISD2 NIT2 RPF2 TRABD
Column: 42003_2024_Article_6502.nxml-Table_1-Gene

Paper: PMC11246497
